Source: Rummagene, which extracts columns of genes from supplementary tables. Genes are given as human symbols even where the study used another organism, and not in the table's order.

Genes (7): CORO6, DCAF8, DNAI1, FBXL5, UBE2L3, UHRF2, WDR53
Column: Table2.docx-0-Gene; Table1.docx-0-ubiquitination_genes; Table3.docx-0-ubiquitination_genes
Caption: Click here for additional data file

Genes (160): ABLIM1, ACP4, ACRV1, ADD1, AK3, ANKRD54, ANO5, AP3B2, ASCC2, ATP6V0D1, ATP6V1E1, B4GALT3, BCL2L13, C22orf39, CAAP1, CAPN3, CC2D2A, CCDC125, CCDC148, CDC37L1, CDC45, CDK6, CFAP58, CGREF1, CHEK1, CHUK, CKMT1B, CLK2, CLTCL1, CNTLN, COCH, COL11A2, COL6A3, CORT, CREBZF, CRKL, CYB5B, CYFIP2, DEDD, DENND2C, DENND4C, DGCR2, DGCR6L, DLX2, DRG1, DUSP12, DUSP29, DYNLT2B, DZANK1, EDIL3, ENTREP1, ERBB4, ERICH6, ERMP1, ESS2, FAP, FBXO45, FOLR1, GLDC, GNB1L, GNG4, GRAMD1B, GRHL1, GUCD1, HAUS3, HAUS6, HIC2, HIRA, IFT25, JAK2, KDM4C, KLF16, KLHL22, LIG4, LSG1, MAPK1, MED15, MEF2C, METTL25B, MRFAP1L1, MRPL40, MRPS23, MYO6, MYOM2, NCBP2, NCSTN, NIT1, NSG1, ODAD2, PABPC5, PAFAH1B2, PANX3, PCYT1A, PEX19, PEX26, PHOSPHO1, PICALM, PPIL2, PPM1F, PPOX, PPP3R1, PRKX, PSIP1, PUM3, PYGM, RAB28, RAC1, RANBP1, RANBP6, RBM7, RCL1, RFX3, RIC1, RNF4, ROGDI, RRAGA, S1PR2, SCG3, SCN3A, SDF2L1, SDHC, SEC11C, SENP5, SHLD1, SLC25A1, SLC25A17, SLC2A11, SLC8A3, SMARCA2, SMARCB1, SMIM12, SMU1, SNAP29, SNAPC3, STRN, STT3A, TAC3, TAC4, TANGO2, TAPT1, TBCCD1, THAP7, TMCC2, TMEM128, TMT1B, TOPORS, TXNRD2, UBE2E2, UFD1, UQCR10, USF1, USP21, USP44, WDR1, WDR72, ZBED11, ZCCHC17, ZDHHC21, ZNF576, ZNF74
Column: Table1.docx-0-co-expression_genes; Table3.docx-0-co-expression_genes
Caption: Click here for additional data file

Paper: PMC9428517
